Paper: PMC12823420 (part 2 of 2)
Source: Rummagene, which extracts columns of genes from supplementary tables. Genes are given as human symbols even where the study used another organism, and not in the table's order.

Column: 41586_2025_9832_MOESM6_ESM.xlsx-Main-Gene
Genes (1683): A2M, A2ML1, AATF, ABCD3, ABCF1, ABCF2, ABT1, ACIN1, ACOX1, ACP3, ACSM3, ACTA1, ACTBL2, ACTG1, ACTG2, ACTL6A, ACTN1, ACTN4, ACTR1A, ACTR1B, ACTR2, ACTR3, ACTR6, ADAR, ADD1, ADD3, AFDN, AFG3L2, AGK, AGPAT5, AHCTF1, AHCY, AHNAK, AHSG, AIFM1, AK1, AKAP17A, AKAP8, AKAP8L, AKR1B10, AKR1C1, ALB, ALDH18A1, ALDH1A1, ALDH9A1, ALDOA, ALKBH5, ALYREF, ANKFY1, ANKRD11, ANKRD28, ANXA1, ANXA2, AP1B1, AP2A1, AP2M1, AP3D1, APEH, API5, APOBEC3B, APOH, APOOL, AQR, ARF5, ARG1, ARGLU1, ARHGAP22, ARHGDIA, ARID1A, ARID2, ARL1, ARL6IP4, ARMC8, ARPC1A, ARPC1B, ARPC2, ARPC3, ARPC4, ARPC5, ARPC5L, ASCC3, ASPH, ATAD3B, ATAD5, ATF2, ATP1A1, ATP2A2, ATP5F1A, ATP5F1B, ATP5F1C, ATP5F1D, ATP5IF1, ATP5MG, ATP5MK, ATP5PB, ATP5PD, ATP5PO, ATP6V1A, ATRX, AUP1, AURKB, AZGP1, BAG2, BAZ1B, BAZ2A, BBX, BCAS2, BCCIP, BCL2L2, BCL7C, BCLAF1, BCLAF3, BCR, BLMH, BLVRB, BMP2K, BMS1, BOD1L1, BOP1, BRD2, BRD3, BRD4, BRD7, BRD9, BRIX1, BSG, BUB3, BUD13, BUD31, BYSL, C11orf98, C19orf47, C19orf53, C1QA, C1QB, C1QBP, C1R, C1orf116, C1orf167, C1orf35, C3, C4A, C9orf78, CAAP1, CACTIN, CALM3, CALML3, CALML5, CALR, CALU, CANX, CAP1, CAPN1, CAPNS2, CAPRIN1, CAPZA1, CAPZA2, CAPZB, CASP14, CASP8AP2, CAT, CBFA2T3, CBLL1, CBX1, CBX3, CBX4, CBX5, CBX8, CCAR1, CCAR2, CCDC12, CCDC124, CCDC137, CCDC47, CCDC59, CCDC86, CCDC88A, CCDC9, CCNK, CCNL1, CCNL2, CCNT1, CCT2, CCT3, CCT4, CCT5, CCT6A, CCT7, CCT8, CD2BP2, CDC37, CDC40, CDC5L, CDC73, CDCA2, CDCA8, CDK1, CDK10, CDK11B, CDK12, CDK13, CDK9, CDSN, CEBPZ, CELF1, CELF2, CENPC, CENPV, CEP350, CEP70, CEPT1, CFAP20, CFB, CFH, CFL1, CHAF1A, CHAF1B, CHCHD1, CHCHD3, CHCHD4, CHD1, CHD4, CHERP, CHLSN, CHTOP, CIRBP, CIZ1, CKAP4, CKB, CLASRP, CLCC1, CLIC1, CLK1, CLK2, CLK3, CLK4, CLNS1A, CLTB, CLTC, CMAS, CMBL, CMPK1, COA5, COIL, COP1, COPA, COPB1, COPB2, COPRS, CORO1B, CORO1C, CORO2A, COX20, COX4I1, COX5A, COXFA4, CPA4, CPM, CPSF1, CPSF2, CPSF3, CPSF4, CPSF6, CPSF7, CREB1, CRNKL1, CRYZ, CSDE1, CSN1S1, CSN2, CSN3, CSNK2A1, CSNK2A2, CSNK2B, CSTA, CSTB, CSTF2, CSTF3, CT45A10, CTCF, CTNND1, CTR9, CTSD, CTSV, CTTN, CUL3, CWC15, CWC22, CWC25, CWC27, CWF19L2, CYC1, CYCS, DAP3, DAPK1, DAZAP1, DBN1, DCD, DCTN2, DCTN4, DDB1, DDOST, DDX1, DDX10, DDX17, DDX18, DDX21, DDX23, DDX24, DDX27, DDX31, DDX39A, DDX3X, DDX41, DDX42, DDX46, DDX47, DDX5, DDX50, DDX51, DDX52, DDX54, DDX55, DDX56, DDX6, DECR1, DEK, DGCR8, DHCR7, DHX15, DHX16, DHX30, DHX35, DHX36, DHX37, DHX38, DHX8, DHX9, DIAPH1, DIDO1, DIMT1, DKC1, DLAT, DLD, DLST, DMAP1, DMKN, DNAJA1, DNAJA2, DNAJA3, DNAJB11, DNAJB6, DNAJC10, DNAJC11, DNAJC8, DNMT1, DNTTIP2, DPM1, DPY19L1, DPY30, DROSHA, DSC1, DSC3, DSG1, DSG3, DSG4, DSP, DUSP11, DYNC1H1, DYNC2I1, DYNLL1, DYNLL2, E2F7, EBNA1BP2, ECM1, EDC4, EDF1, EEF1A1, EEF1B2, EEF1D, EEF1G, EEF2, EFTUD2, EIF1AX, EIF2AK3, EIF2S1, EIF2S2, EIF2S3, EIF3A, EIF3B, EIF3C, EIF3D, EIF3E, EIF3F, EIF3G, EIF3H, EIF3I, EIF3J, EIF3L, EIF3M, EIF4A1, EIF4A3, EIF4B, EIF4E, EIF4E2, EIF4G1, EIF4H, EIF5A, EIF5B, EIF6, ELAVL1, ELOA, ELOB, ELOC, ELOVL5, EMD, ENO1, ENY2, EPB41, EPB41L3, EPB41L5, EPPK1, EPRS1, ERAL1, ERAP1, ERH, ERLIN1, ERLIN2, ESCO2, ESF1, ESS2, ESYT2, EVPL, EWSR1, EXOSC10, EXOSC9, EZR, FABP5, FAF2, FAM120A, FAM133B, FAM204A, FAM50A, FASN, FAU, FBL, FBLL1, FCGR2A, FEN1, FGA, FGB, FGG, FHL3, FIP1L1, FKBP4, FLG, FLG2, FLII, FLNA, FLNB, FLOT1, FLOT2, FMR1, FN1, FOXP1, FOXP4, FRA10AC1, FRG1, FSAF1, FTSJ3, FUBP1, FUBP3, FUS, FXR1, FYTTD1, G3BP1, G3BP2, GADD45GIP1, GANAB, GAPDH, GAR1, GART, GATAD2A, GATAD2B, GBA1, GBP5, GDI2, GFAP, GGCT, GGH, GID4, GID8, GIGYF2, GK, GLE1, GLO1, GLUL, GLYR1, GMFG, GNL2, GNL3, GNL3L, GOLGA3, GPATCH1, GPATCH11, GPATCH4, GPATCH8, GPKOW, GPX3, GSDMA, GSN, GSTP1, GTF2F1, GTF2I, GTPBP10, GTPBP4, H1-10, H1-2, H1-3, H1-4, H1-5, H2AC25, H2AX, H2AZ2, H2BC18, H2BC21, H3-7, HACD3, HADHA, HADHB, HAL, HARS1, HBE1, HBG1, HBG2, HBZ, HDAC1, HDAC2, HDGF, HDGFL2, HDLBP, HEMGN, HEPHL1, HIGD1A, HIRA, HK2, HM13, HMGA1, HMGB1, HMGB2, HMGN1, HMGN2, HMGN4, HMGXB4, HMOX1, HNRNPA0, HNRNPA1, HNRNPA2B1, HNRNPA3, HNRNPAB, HNRNPC, HNRNPD, HNRNPDL, HNRNPF, HNRNPH1, HNRNPH2, HNRNPH3, HNRNPK, HNRNPL, HNRNPLL, HNRNPM, HNRNPR, HNRNPU, HNRNPUL1, HNRNPUL2, HP, HP1BP3, HPX, HRNR, HSD17B10, HSP90AA1, HSP90AB1, HSP90B1, HSPA1B, HSPA4, HSPA5, HSPA8, HSPA9, HSPB1, HSPD1, HSPH1, HTATSF1, HYOU1, IARS1, IDH2, IFI16, IGF2BP1, IGF2BP2, IGF2BP3, IK, IKZF1, IL36A, IL36RN, ILF2, ILF3, IMMT, IMP4, IMPDH2, INCENP, INO80B, INTS1, INTS12, IPO8, IQGAP1, ISY1, ITIH4, IVL, IVNS1ABP, IWS1, JAK1, JCHAIN, JUP, KARS1, KCTD2, KCTD5, KDM5A, KHDRBS1, KHSRP, KIDINS220, KIF11, KLK10, KLK11, KNG1, KNOP1, KPLCE, KPNA2, KPNA3, KPNA4, KPNB1, KPRP, KRI1, KRR1, KRT1, KRT10, KRT14, KRT15, KRT16, KRT17, KRT18, KRT19, KRT2, KRT23, KRT5, KRT6A, KRT6B, KRT6C, KRT77, KRT78, KRT8, KRT80, KRT9, KTN1, LACTB, LAD1, LARP1, LARP7, LAS1L, LBR, LCP1, LDHA, LEMD3, LENG8, LEO1, LGALS1, LGALS3, LIMA1, LIN28B, LLPH, LMAN1, LMNA, LMNB1, LMNB2, LRIF1, LRPPRC, LRRC59, LRRFIP1, LRRFIP2, LSG1, LSM14A, LSM2, LSM3, LSM4, LSM5, LSM6, LSM7, LSM8, LTBP1, LTV1, LUC7L, LUC7L2, LUC7L3, LYAR, LYPLA2, LYZ, MACROH2A1, MAEA, MAGEB2, MAGI1, MAGOH, MAGOHB, MAIP1, MAP1A, MAP1B, MAP3K20, MAP3K7, MAP4, MAP7, MAP7D1, MAP7D3, MAPK6, MAPRE1, MAT2A, MATR3, MAX, MBD2, MBNL2, MBOAT7, MCM2, MCM3AP, MCM4, MCM5, MCM6, MCM7, MDH1, MDH2, MDK, MDN1, ME1, MECP2, MEPCE, MFAP1, MGA, MGST3, MICOS13, MKI67, MKLN1, MKRN2, MLLT10, MORF4L1, MOV10, MPC2, MPHOSPH10, MPHOSPH8, MRM3, MRPL1, MRPL10, MRPL11, MRPL12, MRPL13, MRPL14, MRPL15, MRPL16, MRPL17, MRPL18, MRPL19, MRPL2, MRPL20, MRPL21, MRPL22, MRPL24, MRPL27, MRPL28, MRPL3, MRPL30, MRPL32, MRPL33, MRPL35, MRPL37, MRPL38, MRPL39, MRPL4, MRPL40, MRPL41, MRPL42, MRPL43, MRPL44, MRPL45, MRPL46, MRPL47, MRPL48, MRPL49, MRPL50, MRPL51, MRPL52, MRPL53, MRPL54, MRPL55, MRPL58, MRPL9, MRPS10, MRPS11, MRPS12, MRPS14, MRPS15, MRPS16, MRPS17, MRPS18A, MRPS18B, MRPS18C, MRPS2, MRPS21, MRPS22, MRPS23, MRPS24, MRPS25, MRPS26, MRPS27, MRPS28, MRPS30, MRPS31, MRPS33, MRPS34, MRPS35, MRPS5, MRPS6, MRPS7, MRPS9, MRTO4, MSH6, MSN, MT-CO2, MTA2, MTCH2, MTDH, MTF2, MTHFD1, MTPAP, MTREX, MTRFR, MYBBP1A, MYCBP, MYH10, MYH14, MYH9, MYL12B, MYL4, MYL6, MYO18A, MYO19, MYO1C, MYO1D, MYO6, NAGK, NAMPT, NAP1L1, NAPA, NAT10, NBR1, NCBP1, NCBP2, NCBP3, NCCRP1, NCOA5, NDUFA9, NDUFS4, NFIL3, NGDN, NHP2, NIBAN2, NIFK, NIP7, NKAP, NKAPD1, NKRF, NKTR, NME2, NOA1, NOB1, NOC2L, NOC3L, NOC4L, NOL10, NOL12, NOL6, NOL7, NOL8, NOL9, NOLC1, NOM1, NONO, NOP10, NOP14, NOP16, NOP2, NOP53, NOP56, NOP58, NPEPPS, NPLOC4, NPM1, NQO2, NSA2, NSF, NSRP1, NSUN2, NSUN4, NUCB1, NUCLEOLIN, NUDT21, NUMA1, NUP107, NUP133, NUP153, NUP155, NUP160, NUP188, NUP205, NUP210, NUP214, NUP37, NUP42, NUP43, NUP54, NUP62, NUP85, NUP88, NUP93, NUP98, NUSAP1, NXF1, NXT1, NXT2, OBI1, ODR4, OGDH, OGT, ORC1, ORC3, OS9, OXA1L, P4HA1, P4HB, PA2G4, PABPC1, PABPC4, PABPN1, PAICS, PAK1IP1, PARK7, PARL, PARP1, PARP12, PAXBP1, PBRM1, PCBP1, PCBP2, PCF11, PCID2, PCNP, PDCD11, PDCD6, PDCD6IP, PDHB, PDHX, PDIA3, PDIA6, PDS5A, PDS5B, PEBP1, PES1, PFKFB2, PGAM1, PGAM5, PGD, PGK1, PHAX, PHB1, PHB2, PHF2, PHF3, PHF5A, PHF6, PHIP, PHRF1, PI4KA, PINX1, PIP, PIP5K1C, PKM, PKP1, PKP3, PLEC, PLG, PLOD1, PLRG1, PLS1, PLS3, PML, PNISR, PNN, PNP, POF1B, POLDIP3, POLR1E, POLR1F, POLR1G, POLR2A, POLR2B, POLR2D, POLR2E, POLRMT, POM121C, POP1, POTEE, PPA2, PPAN, PPHLN1, PPIA, PPIB, PPIE, PPIG, PPIH, PPIL1, PPIL2, PPIL3, PPIL4, PPL, PPM1B, PPP1CA, PPP1CB, PPP1CC, PPP1R10, PPP2CA, PPP2R1A, PPWD1, PQBP1, PRAME, PRC1, PRCC, PRDM10, PRDX1, PRDX2, PRDX6, PREP, PRKDC, PRKRIP1, PRMT1, PRMT5, PROSER1, PRP4K, PRPF19, PRPF3, PRPF31, PRPF38A, PRPF38B, PRPF4, PRPF40A, PRPF6, PRPF8, PRRC2A, PRRC2C, PRSS1, PSIP1, PSMA1, PSMA2, PSMA4, PSMA7, PSMB1, PSMB5, PSMC1, PSMC2, PSMC3, PSMC4, PSMC5, PSMC6, PSMD1, PSMD11, PSMD12, PSMD13, PSMD2, PSMD3, PSMD4, PSMD6, PSMD7, PSMD8, PSME2, PSPC1, PTBP1, PTCD3, PTPN1, PUF60, PUM3, PWP1, PYCR2, PYHIN1, QKI, QPCTL, RAB10, RAB14, RAB1B, RAB27A, RAB5A, RAB7A, RAB8B, RACK1, RAD21, RAD23B, RAD50, RAE1, RALY, RAN, RANBP10, RANBP2, RANBP9, RANGAP1, RARS1, RB1CC1, RBBP4, RBBP6, RBIS, RBM10, RBM12B, RBM14, RBM15, RBM15B, RBM17, RBM19, RBM22, RBM25, RBM26, RBM27, RBM28, RBM3, RBM33, RBM34, RBM39, RBM4, RBM42, RBM45, RBM5, RBM6, RBM7, RBM8A, RBMX, RBMX2, RBMXL1, RCC1L, RCC2, RCL1, RCN2, RDH12, REST, REV1, RFC1, RFC2, RFC3, RFC4, RFC5, RHOT2, RIF1, RIOK1, RMND5A, RNASE7, RNF17, RNPC3, RNPS1, RO60, RP9, RPA1, RPA2, RPA3, RPF2, RPL10, RPL10A, RPL11, RPL12, RPL13, RPL13A, RPL14, RPL15, RPL17, RPL18, RPL18A, RPL19, RPL21, RPL22, RPL22L1, RPL23, RPL23A, RPL24, RPL26, RPL26L1, RPL27, RPL27A, RPL28, RPL29, RPL3, RPL30, RPL31, RPL32, RPL34, RPL35, RPL35A, RPL36, RPL36AL, RPL37A, RPL38, RPL39, RPL4, RPL5, RPL6, RPL7, RPL7A, RPL7L1, RPL8, RPLP0, RPLP1, RPLP2, RPN1, RPN2, RPS10, RPS11, RPS12, RPS13, RPS14, RPS15, RPS15A, RPS16, RPS17, RPS18, RPS19, RPS19BP1, RPS2, RPS20, RPS21, RPS23, RPS24, RPS25, RPS27, RPS27A, RPS27L, RPS28, RPS29, RPS3, RPS3A, RPS4X, RPS5, RPS6, RPS7, RPS8, RPS9, RPSA, RRP1, RRP12, RRP15, RRP1B, RRP36, RRP7A, RRP8, RRP9, RRS1, RSBN1, RSBN1L, RSL1D1, RSRC1, RSRC2, RSRP1, RTCB, RTF1, RTRAF, RUNX1, RUVBL1, RUVBL2, S100A10, S100A11, S100A16, S100A7, S100A8, S100A9, SAFB, SAFB2, SAMM50, SAMSN1, SAP18, SAP30BP, SARNP, SART1, SART3, SATB2, SBSN, SCAF1, SCAF11, SCAF4, SCAF8, SCD, SCIN, SCN2A, SCO1, SDAD1, SDE2, SDHA, SEC13, SEC22B, SEC61A1, SEC61B, SEH1L, SERBP1, SERF2, SERPINB12, SERPINB3, SERPINB4, SERPINB5, SERPINC1, SERPINH1, SET, SETD2, SF1, SF3A1, SF3A2, SF3A3, SF3B1, SF3B2, SF3B3, SF3B4, SF3B5, SF3B6, SFN, SFPQ, SFSWAP, SFXN1, SFXN2, SH3BGRL2, SHMT2, SKP1, SLC16A1, SLC1A5, SLC25A1, SLC25A10, SLC25A11, SLC25A12, SLC25A13, SLC25A19, SLC25A21, SLC25A22, SLC25A24, SLC25A25, SLC25A3, SLC25A4, SLC25A5, SLC25A6, SLC2A1, SLC39A7, SLC4A1AP, SLC7A5, SLIRP, SLTM, SLU7, SMARCA2, SMARCA4, SMARCA5, SMARCB1, SMARCC1, SMARCC2, SMARCD1, SMARCD2, SMARCE1, SMC3, SMCHD1, SMNDC1, SMU1, SND1, SNIP1, SNPH, SNRNP200, SNRNP25, SNRNP27, SNRNP40, SNRNP48, SNRNP70, SNRPA, SNRPA1, SNRPB, SNRPB2, SNRPC, SNRPD1, SNRPD2, SNRPD3, SNRPE, SNRPF, SNRPG, SNU13, SNW1, SON, SORCS2, SPATS2L, SPCS2, SPEN, SPIN1, SPIN2B, SPIN3, SPIN4, SPINDOC, SPINK5, SPOUT1, SPRR1A, SPTA1, SPTAN1, SPTB, SPTBN1, SPTBN2, SQSTM1, SRCAP, SREK1, SREK1IP1, SRFBP1, SRP14, SRP68, SRP9, SRPK1, SRRM1, SRRM2, SRRT, SRSF1, SRSF10, SRSF11, SRSF2, SRSF3, SRSF4, SRSF5, SRSF6, SRSF7, SRSF8, SRSF9, SSB, SSH2, SSR1, SSR3, SSR4, SSRP1, SSX1, STAT3, STAU1, STEEP1, STK38, STK38L, STOM, STOML2, STRAP, STRBP, STUB1, SUB1, SUGP1, SUGP2, SUN2, SUPT16H, SUPT4H1, SUPT5H, SUPT6H, SURF6, SYF2, SYNCRIP, TAB1, TAF10, TAF12, TAF15, TAF2, TAF3, TAF4, TAF5, TAF6, TAF8, TAGLN2, TALDO1, TAOK2, TARDBP, TASOR, TASOR2, TBC1D10B, TCEANC2, TCERG1, TCF12, TCOF1, TCP1, TECR, TENT4B, TERF1, TET2, TF, TFAM, TFIP11, TFRC, TGM1, TGM3, THOC1, THOC2, THOC3, THOC5, THOC6, THOC7, THRAP3, TIAL1, TIMM13, TIMM21, TIMM23, TIMM50, TIMM8A, TIMM8B, TIMMDC1, TJP1, TJP2, TKT, TM9SF3, TMA16, TMA7, TMCO1, TMED10, TMED9, TMEM126A, TMEM165, TMEM209, TMOD1, TMOD2, TMOD3, TMPO, TOE1, TOMM22, TOP1, TOP2A, TPI1, TPM1, TPM3, TPM4, TPR, TPT1, TPX2, TRA2A, TRA2B, TRAF4, TRAP1, TRIM21, TRIM24, TRIM28, TRIM29, TRIP12, TRMT10C, TRUB2, TSLIG2, TSLIG3A, TSLIG3B, TSR1, TST, TTC14, TTF1, TUBA1C, TUBA4A, TUBB, TUBB2A, TUBB4B, TUFM, TWF1, TWF2, TXN, TXN2, TXNDC12, TXNL1, TXNL4A, TYMP, U2AF1, U2AF2, U2SURP, UBA52, UBAP2, UBAP2L, UBE2L5, UBL5, UBN1, UBR4, UBR5, UBTF, UPF1, UPF3A, UPF3B, UQCRC2, UQCRFS1, UQCRH, UQCRQ, URB1, USP15, USP36, USP39, USP42, USP7, UTP11, UTP14A, UTP15, UTP20, UTP23, UTP25, UTP3, VAPA, VARS1, VCL, VCP, VDAC1, VDAC2, VDAC3, VIL1, VIM, VIRMA, VRK1, WBP11, WBP4, WDR1, WDR12, WDR18, WDR26, WDR3, WDR33, WDR77, WDR82, WDR83, WRNIP1, WTAP, XAB2, XIRP1, XPO1, XRCC5, XRCC6, XRN2, YBX1, YBX3, YEATS4, YJU2B, YLPM1, YME1L1, YPEL5, YTHDC1, YTHDF2, YWHAE, YWHAZ, ZBTB2, ZBTB24, ZBTB35, ZBTB39, ZBTB7A, ZC3H11A, ZC3H13, ZC3H14, ZC3H15, ZC3H18, ZC3H4, ZC3H6, ZC3H8, ZC3HAV1, ZCCHC10, ZCCHC17, ZCCHC7, ZCCHC8, ZFC3H1, ZFR, ZG16B, ZGPAT, ZMAT2, ZMAT5, ZMYND8, ZNF106, ZNF146, ZNF207, ZNF22, ZNF281, ZNF318, ZNF32, ZNF326, ZNF346, ZNF512, ZNF592, ZNF593, ZNF638, ZNF787, ZNF830, ZRANB2, ZRSR2, ZYX
